Paper: PMC12835199
Gene lists read by software from the paper's tables and supplementary files (Rummagene). Names were converted to human gene symbols, whatever the organism studied; row order is not kept.

Column: fphar-16-1730247.nxml-TABLE_1-Transcript
Genes (15): SLC39A8, SLC5A7, SLC29A1, SLC6A19, SLC2A12, SLC39A4, SLC30A3, SLC27A3, SLC1A3, SLC37A1, SLC13A5, SLC2A1, SLC16A1, SLC2A2, SLC38A3
